Source: Rummagene, which extracts columns of genes from supplementary tables. Genes are given as human symbols even where the study used another organism, and not in the table's order.

Genes (6): ALKBH5, FTO, GAPDH, METTL14, METTL3, WTAP
Column: 41598_2024_Article_80168.nxml-Table_1-Primers

Paper: PMC11576886
